Paper: PMC13193607
Source: Rummagene, which extracts columns of genes from supplementary tables. Genes are given as human symbols even where the study used another organism, and not in the table's order.

Column: ppat.1014246.s001.xlsx-KO_vs_CTL_gene_DE_addAnno-GeneName
Genes (1582): A1BG, A2M, AAMDC, ABCA1, ABCG1, ABHD12, ABHD16A, ABI3, ABI3BP, ABLIM1, ABLIM2, ACADS, ACE, ACHE, ACOT1, ACOT2, ACOX2, ACP5, ACP7, ACSL5, ACSM5, ACTC1, ACTG2, ACTN2, ACTR2, ACTR3B, ACVR1, ADAM33, ADAMTS1, ADAMTS10, ADAMTS14, ADAMTS8, ADAP1, ADAR, ADCY5, ADGRE2, ADGRG1, ADGRL2, ADI1, ADM2, ADORA2A, ADPRS, ADRA1B, ADRA1D, AGRN, AGTRAP, AHDC1, AJM1, AK4, AKAP1, AKR1B1, AKT1S1, ALDH5A1, ALDOC, ALK, AMPD3, AMPH, AMZ1, ANAPC11, ANGPT1, ANGPTL4, ANK3, ANKFY1, ANKHD1-EIF4EBP3, ANKRD1, ANKRD24, ANKRD29, ANKRD34A, ANPEP, AP5Z1, APBA2, APBB1IP, APCDD1, APEX1, APOBEC3F, APOBEC3G, APOC3, APOE, APOL2, APOL3, APOL6, ARFGEF3, ARHGAP27, ARHGAP4, ARHGDIB, ARHGEF19, ARHGEF25, ARID1A, ARL6IP1, ARL6IP6, ARLN, ARMCX1, ARMCX3, ARMCX6, ARRB2, ARRDC3, ASPHD1, ASPHD2, ASPM, ASPNAT, ASS1, ATN1, ATOH1, ATP10A, ATP2A3, ATP5F1E, ATP6V0C, ATP8B3, ATP9A, AURKA, AZGP1, B2M, B3GNT8, B4GALNT1, B4GALNT4, B9D2, BAALC, BACE2, BAIAP3, BAMBI, BATF2, BATF3, BBS5, BCAN, BCAS4, BCDIN3D, BCL2L13, BCL2L2-PABPN1, BDH2, BDKRB1, BEGAIN, BEST1, BEST3, BET1, BEX1, BGN, BIVM-ERCC5, BLOC1S2, BLVRA, BMP7, BMPER, BMPR2, BOC, BOK, BPHL, BPI, BST2, BTF3, BTN3A1, BTN3A3, BTNL8, BUB1, C10orf90, C11orf96, C19orf73, C1QL1, C1QTNF1, C1QTNF12, C1QTNF2, C1QTNF5, C1R, C1S, C1orf198, C1orf216, C1orf226, C1orf53, C1orf54, C1orf56, C2CD2L, C2orf81, C3AR1, C4A, C4B, C5orf63, C6orf62, C7, C8orf34, C8orf88, CA12, CA8, CACFD1, CACNA1A, CACNA1C, CACNA1G, CACNA1I, CACNA2D1, CACNG4, CACNG7, CALHM5, CALM2, CAMK1D, CAMK1G, CAMK2B, CAMK2N2, CAND2, CAPZA2, CARD10, CARD11, CASP3, CASP7, CASS4, CATSPER1, CAVIN2, CAVIN3, CBR1, CBR3, CBS, CCDC167, CCDC3, CCK, CCL2, CCL5, CCL7, CCNB1, CCNC, CCNJL, CD164, CD22, CD274, CD33, CD3D, CD44, CD53, CD55, CD59, CD68, CD69, CD7, CD70, CD82, CDA, CDC42EP5, CDH15, CDH19, CDH2, CDH7, CDK5R2, CDKN1C, CDKN2D, CDSN, CDX2, CEACAM21, CEBPA, CEBPD, CEBPG, CEMIP, CEND1, CENPA, CENPI, CENPW, CENPX, CES1, CFAP410, CFB, CFL1, CGN, CHAC1, CHCHD10, CHCHD2, CHERP, CHI3L2, CHKB, CHL1, CHMP4C, CHRM2, CHST1, CHST4, CHSY1, CIART, CIB2, CIITA, CIMAP1B, CIMAP1C, CISD2, CITED4, CKLF, CKLF-CMTM1, CKS2, CLDN23, CLDND2, CLEC18B, CLEC2B, CLMN, CLMP, CLP1, CLTC, CMC2, CMKLR1, CMPK2, CMTR1, CNIH2, CNKSR2, CNN1, CNOT3, CNP, COL11A2, COL12A1, COL13A1, COL14A1, COL16A1, COL18A1, COL1A2, COL3A1, COL4A1, COL4A3, COL5A3, COL7A1, COMMD6, COMMD7, COMMD8, COPS9, COQ6, COQ7, COX16, COX17, COX7A1, COX7A2, COXFA4, COXFA4L3, CPD, CPNE7, CPQ, CPS1, CPT1B, CRIP1, CRISPLD2, CRLF2, CRTC1, CRTC2, CSF1, CSMD2, CSMD3, CSNK2B, CSRNP1, CSRP2, CTHRC1, CTSC, CTSF, CTSH, CTSS, CTSZ, CUL4B, CX3CL1, CXCL1, CXCL10, CXCL11, CXCL16, CXCL8, CXCL9, CYB561, CYB5R2, CYBRD1, CYFIP2, CYGB, CYP27A1, CYP2S1, CYP2W1, CYP4F11, CYS1, CYTL1, DBF4B, DBP, DCHS1, DCN, DCP1A, DCP1B, DDX10, DDX19A, DDX60, DDX60L, DERL2, DGAT2, DGKG, DHRS11, DHRS12, DHRS3, DHX58, DIPK1B, DIRAS1, DKK1, DLGAP3, DLL1, DMAC2L, DMBT1, DMKN, DMRT2, DNAAF3, DNAH11, DNAJC3, DNALI1, DNPEP, DOCK8, DPH3, DPP4, DPP7, DPYSL4, DRAXIN, DSP, DTX1, DTX3, DTX3L, DUSP22, DUSP23, DUSP9, DYDC2, DYNLL1, DYNLT1, DYNLT2B, DYRK1B, DYSF, EBF2, ECT2, EDIL3, EDN1, EDNRB, EEF1A2, EEF1AKMT2, EFS, EHD4, EIF2AK2, ELANE, ELAVL2, ELF1, ELFN1, ELMO1, ELOVL3, EMC10, EMC9, EMILIN2, ENPP2, ENTPD1, ENTREP3, EP400, EPHB6, EPS8L1, EPSTI1, ERCC5, ERFE, ETV2, ETV7, EXOC3L1, EXOSC7, F11R, FAAH, FAHD2B, FAM131B, FAM149A, FAM162B, FAM167A, FAM222B, FAM241B, FAM53A, FAM78A, FAP, FARSA, FAU, FBLN1, FBLN5, FBN2, FBXO2, FBXO27, FBXO6, FCGBP, FCGRT, FCSK, FDCSP, FDX1, FES, FEZ1, FEZF1, FGF1, FGF12, FGF13, FGF2, FGF21, FGR, FHDC1, FKBP11, FMC1, FN1, FNBP1L, FNDC10, FNDC11, FNDC3A, FOSL1, FOXG1, FOXL2, FOXP1, FOXRED2, FRAS1, FRMD5, FRMD6, FRRS1, FSTL1, FSTL5, FUOM, FUT3, FXYD5, FZD4, FZD9, G0S2, G6PD, GABARAPL1, GABRA3, GABRA5, GAD1, GAL, GAL3ST1, GALNT18, GALNT5, GALNT6, GAS1, GATA4, GATA6, GATAD2B, GBP1, GBP2, GBP3, GBP4, GBP5, GCA, GCH1, GCK, GCNT1, GDAP1L1, GDF15, GDPD3, GFPT2, GFRA1, GGACT, GGH, GGT1, GGTLC2, GIMAP2, GIMAP5, GIMAP6, GJA1, GJA5, GJB5, GLI4, GLIPR2, GLIS1, GLIS3, GLS, GLT8D2, GMPR, GNAZ, GNB4, GNGT2, GP1BB, GPATCH4, GPBP1, GPC6, GPIHBP1, GPNMB, GPR161, GPR176, GPR180, GPR35, GPS2, GRB10, GREM1, GRID1, GRIN3B, GRIP2, GSDMD, GSTO1, GTF2H5, GTF2IRD2B, GYG2, H2AC20, H2BC12, H2BC12L, H2BC17, H2BC21, H2BC9, H3-3B, H3C4, H3C8, H4C9, HACL2, HAND2, HAPLN3, HAS2, HBD, HBE1, HBG1, HBG2, HCFC1R1, HCLS1, HDHD3, HDIP1, HDX, HELZ2, HEPH, HERC5, HERC6, HES4, HES6, HEXD, HIP1R, HIPK2, HLA-A, HLA-B, HLA-C, HLA-DPA1, HLA-E, HLA-F, HMCN2, HMGA1, HMGA2, HMX3, HOXA3, HOXA7, HOXB9, HOXC10, HOXC12, HOXC13, HOXC6, HOXC8, HOXD10, HOXD11, HOXD8, HOXD9, HPD, HPDL, HS3ST1, HS3ST5, HSD17B14, HSD17B6, HSH2D, HSPBAP1, HTATIP2, HTRA3, HVCN1, HYPK, ICAM1, ICAM5, IDO1, IFI16, IFI27, IFI27L1, IFI27L2, IFI30, IFI35, IFI44, IFI44L, IFI6, IFIH1, IFIT1, IFIT2, IFIT3, IFIT5, IFITM1, IFNB1, IFNL1, IGF2, IGFBP2, IGFBP3, IGFBP4, IGFBP5, IGFBP7, IGFL3, IGSF9, IL11, IL11RA, IL12RB1, IL15, IL17RE, IL18BP, IL32, IL34, IL4I1, IL6, IL7, IL7R, ILRUN, IMMP1L, INHBB, INHBE, INPP5D, IQCN, IRAG1, IRF1, IRF7, IRF9, IRX4, ISG15, ISG20, ISM1, ITGA1, ITGAD, ITGAE, ITGAX, ITPKB, JAG2, JAK2, JOSD2, JPH2, JUP, KANK3, KATNBL1, KBTBD2, KCNC4, KCND1, KCNH2, KCNIP3, KCNK6, KCNN1, KCNN2, KCNN4, KCNS1, KCP, KCTD20, KCTD8, KGD4, KHK, KIAA1671, KIAA1755, KIF14, KIF23, KIF26B, KIF5C, KIF7, KIR2DL4, KIRREL2, KIRREL3, KLF17, KLF2, KLF5, KLHDC7A, KLHDC7B, KLHDC9, KLHL1, KLHL7, KLK10, KNDC1, KNL1, KPNA2, KRT15, KRT19, KRT4, KRT75, KRTAP1-5, KRTAP2-1, KRTAP2-2, KRTAP2-3, KRTAP2-4, L1CAM, LACTB2, LAMA1, LAMA2, LAMB3, LAMP2, LAP3, LARGE1, LASP1NB, LBH, LBP, LBR, LDAF1, LDOC1, LETM2, LGALS3, LGALS9, LGMN, LIME1, LIMS2, LIN7A, LKAAEAR1, LLGL2, LMAN2L, LMCD1, LMF1, LMO2, LMO4, LMOD1, LMTK3, LOC102724197, LOXL4, LPAR3, LPAR6, LPXN, LRCH2, LRFN1, LRP11, LRRC38, LRRC56, LRRC73, LRRN3, LRRN4CL, LSAMP, LTBP2, LUM, LY6E, LY6G5C, LYAR, LYPD6, LYPLAL1, M6PR, MAD2L1, MAD2L1BP, MAD2L2, MAGEA3, MAGEA6, MAGEC1, MAGEC2, MAGED2, MAGED4, MAGED4B, MAGEL2, MAGOHB, MAIP1, MAMSTR, MAN1C1, MAN2C1, MANEAL, MAOA, MAP1S, MAP3K9, MAP9, MASP1, MASTL, MAT2B, MATN4, MCHR1, MCL1, MCRIP1, MCUB, MDC1, MDGA1, MDP1, ME3, MECR, MED13, MED21, MEF2D, MEGF6, MEN1, MESP1, MFGE8, MGRN1, MICOS10, MID2, MIGA2, MIIP, MMP17, MMP24, MMP24OS, MMP9, MNT, MOB1A, MOB4, MOCOS, MOK, MPND, MPPE1, MPZ, MRAS, MRM3, MROH2B, MRPL10, MRPL22, MSRB1, MT-ATP6, MT-ATP8, MT-CO1, MT-CO2, MT-CO3, MT-CYB, MT-ND1, MT-ND2, MT-ND3, MT-ND4, MT-ND4L, MT-ND5, MT-ND6, MTHFD2L, MTHFS, MTMR11, MX1, MX2, MYADM, MYBPHL, MYD88, MYL3, MYL6, MYNN, MYO5B, MYOF, MYORG, MZT1, MZT2A, MZT2B, NAA16, NAGK, NAPRT, NBL1, NBPF26, NCAPH2, NDN, NDST4, NDUFA1, NDUFA2, NDUFA8, NDUFB2, NDUFB6, NDUFB8, NDUFS4, NEDD8-MDP1, NEK9, NES, NEURL1B, NEURL3, NFASC, NFIX, NGFR, NHERF1, NHSL1, NICOL1, NID2, NIPSNAP3A, NKD1, NKPD1, NKX3-2, NLGN4X, NLRC5, NME4, NMI, NMNAT2, NMRAL1, NNMT, NOS1AP, NOTCH3, NOTCH4, NOTUM, NOXA1, NPEPL1, NPIPB11, NPR3, NPTX1, NPTXR, NPW, NQO1, NRARP, NREP, NRGN, NRXN2, NT5C3A, NTF3, NTN1, NTN4, NTSR1, NUDCD1, NUDT14, NUDT2, NUP133, NUPR1, NXF3, NXPH3, OAS1, OAS2, OAS3, OASL, OAZ1, OBSCN, OGFR, OIP5, OLFM2, OLFML3, OLR1, OPRL1, OR2T33, OR2T8, OR2W3, OSGEP, OSTC, OSTM1, OTX1, OXNAD1, OXTR, P2RX5, P2RY11, P3H2, PABPC1, PADI3, PALM, PANX1, PAOX, PARD6A, PARM1, PARP10, PARP11, PARP12, PARP14, PARP9, PAX3, PAX5, PAX8, PAX9, PAXX, PBX4, PCBP3, PCDH12, PCDH17, PCDHB5, PCDHB6, PCDHB8, PCDHGA10, PCDHGA12, PCDHGA6, PCDHGB5, PCK2, PCLO, PCYOX1L, PDCD1LG2, PDE10A, PDE4A, PDE6G, PDK3, PDLIM3, PDPN, PDRG1, PDSS1, PDZD7, PEAR1, PER1, PEX11A, PGA3, PGBD5, PHETA2, PHF19, PHF21B, PHLDA1, PI4K2B, PIANP, PICK1, PIEZO2, PIF1, PIK3R3, PIP4K2C, PKDCC, PKN1, PKNOX2, PLA2G4C, PLAAT2, PLAAT4, PLAC9, PLCB2, PLCB4, PLEKHA4, PLEKHA6, PLEKHB1, PLEKHG4B, PLLP, PLPP3, PLPPR3, PLSCR1, PLTP, PLXDC2, PLXNA4, PMAIP1, PML, PMP22, PNMA2, PNPT1, PODXL, POGLUT3, POLR1G, POLR1H, POLR2A, POLR2G, POLR3G, POM121, POM121C, POU2F2, POU3F3, PPA2, PPAN, PPFIBP2, PPIC, PPIL6, PPM1K, PPP2R3C, PRAF2, PRAP1, PRDM5, PRDX4, PRELP, PREX1, PRICKLE3, PROSER2, PRR3, PRR36, PRR5, PRR7, PRRT3, PRRX2, PRSS27, PRSS3, PRTFDC1, PRX, PRXL2A, PSD, PSG5, PSMA2, PSMA3, PSMB10, PSMB8, PSMB9, PSME2, PTCH1, PTGES, PTH1R, PTP4A3, PTPRCAP, PTPRF, PTPRU, PWWP2B, PXMP2, PYCARD, QRICH2, R3HDM4, RAB26, RAB32, RAB33A, RAB3A, RAB3GAP2, RAB42, RABAC1, RABGEF1, RAC2, RACGAP1, RAD21, RAD23A, RAMP1, RARRES1, RASD2, RASGRP3, RASL11B, RBBP8NL, RBM3, RBM33, RBM43, RCCD1, RCN3, REC8, RELB, RERE, RGS11, RHBDL3, RHEBL1, RHOJ, RHPN1, RIBC2, RIGI, RILP, RIPOR3, RNASE1, RNASEL, RND1, RND3, RNF114, RNF122, RNF145, RNF149, RNF157, RNF208, RNF213, RNF44, RNF7, ROBO2, ROR2, RPA3, RPIA, RPL10, RPL17-C18orf32, RPL39, RPS12, RPS19, RPS21, RPS26, RPS27A, RPS29, RRP8, RSAD2, RSPH3, RTL5, RTL8A, RTL8B, RTN1, RTP4, RUNX1, RUNX2, RUNX3, S100A13, S100A6, S1PR3, SACK1E, SAMD11, SAMD5, SAMD8, SAMD9, SAMD9L, SAMHD1, SAPCD2, SAT2, SAYSD1, SCAF11, SCARA5, SCD, SCN2B, SCOC, SCP2, SDC2, SDC3, SDC4, SDF2L1, SEC61B, SECTM1, SEL1L, SELENOP, SELENOS, SELENOW, SELL, SELPLG, SEMA3D, SEMA4D, SEMA5A, SERINC2, SERP2, SERPINA1, SERPINA3, SERPINB7, SERPING1, SERTAD1, SERTAD3, SETD1A, SETD6, SEZ6L2, SF1, SF3A1, SF3B4, SFMBT2, SFN, SFT2D2, SH2D2A, SH2D5, SH3BGRL3, SH3BP1, SH3RF2, SHC2, SHF, SHFL, SHISAL1, SIGLEC15, SIGLEC9, SIRAL2, SIVA1, SLAIN1, SLAMF7, SLC12A5, SLC12A7, SLC15A3, SLC16A14, SLC22A17, SLC25A25, SLC25A28, SLC26A6, SLC27A3, SLC29A3, SLC29A4, SLC2A10, SLC2A12, SLC2A5, SLC2A6, SLC39A8, SLC3A2, SLC40A1, SLC44A1, SLC46A1, SLC4A3, SLC68A1, SLC6A11, SLC6A9, SLC71A1, SLC8A1, SLFN11, SLFN12L, SLFN5, SLIT2, SLITRK2, SLITRK5, SMARCA5, SMIM11, SMIM14, SMIM30, SMO, SMOC1, SMTNL1, SNN, SNTA1, SNURF, SNX11, SNX32, SOCS1, SOX15, SOX18, SP100, SP110, SP2, SP6, SPACA4, SPAG5, SPANXA1, SPANXA2, SPATA2L, SPATA4, SPESP1, SPHK1, SPOCD1, SPOCK1, SPP1, SPRED3, SPSB1, SPTA1, SPTBN4, SPTBN5, SPTLC2, SQOR, SRCAP, SRCIN1, SREK1IP1, SRGAP3, SRRM3, SS18L2, SSH2, SSR4, SSTR2, ST6GALNAC5, STARD4, STAT1, STAT2, STAT5A, STC2, STING1, STMN3, STOML1, STXBP2, SVEP1, SYCE2, SYPL1, SYT15, SYT7, SYTL2, SYVN1, TACC2, TAF12, TAGLN, TAP1, TARBP1, TBX6, TCERG1L, TCF7L2, TDRD7, TEKTIP1, TENM1, TENT5B, TENT5C, TESC, TESMIN, TESPA1, TEX30, TEX48, TFAP2C, TFAP4, TGIF2-RAB5IF, TGM1, TGM2, TH, THBS1, THBS2, THEMIS2, THSD4, THY1, TIFA, TIMP2, TIMP3, TIPE1, TIRAP, TLCD1, TLE6, TLL1, TLR3, TM2D2, TM4SF1, TM4SF19, TM4SF4, TMBIM4, TMCO6, TMEM108, TMEM126A, TMEM130, TMEM132B, TMEM132E, TMEM135, TMEM140, TMEM145, TMEM14C, TMEM154, TMEM160, TMEM171, TMEM176B, TMEM179, TMEM190, TMEM200A, TMEM208, TMEM216, TMEM220, TMEM221, TMEM225B, TMEM229B, TMEM240, TMEM255B, TMEM258, TMEM267, TMEM35A, TMEM45A, TMEM47, TMEM59L, TMEM62, TMEM64, TMEM87A, TMEM98, TMPRSS15, TMSB15A, TMSB4X, TMT1B, TNFAIP6, TNFRSF10C, TNFRSF10D, TNFRSF14, TNFRSF1B, TNFRSF8, TNFSF10, TNFSF12, TNFSF13B, TNK1, TNNT1, TNS2, TOMM7, TOP2A, TOX2, TP53I11, TP53INP2, TPM1, TPO, TRADD, TRAFD1, TRANK1, TRAPPC6A, TRIB3, TRIM14, TRIM21, TRIM22, TRIM25, TRIM26, TRIM31, TRIM34, TRIM38, TRIM47, TRIM5, TRIM59, TRIM69, TRIM7, TRIML2, TRIO, TRPC4, TRPV2, TSC22D3, TSHZ1, TSPAN11, TSPAN12, TSPAN15, TSPAN33, TSPAN5, TSPAN9, TSPO, TSPOAP1, TST, TTC39B, TUBA4A, TUBAL3, TUBB3, TUBB4A, TXNDC17, TXNIP, TYMP, TYRP1, UBA7, UBALD1, UBALD2, UBAP2L, UBE2D2, UBE2L6, UBE2Q2, UBE2V1, UBL5, UCHL1, UFM1, UGCG, UGT2B7, UNC5B, UNC5C, UNC93B1, UPK1A, UPP1, UQCC2, USF1, USP18, UTRN, VAMP5, VBP1, VNN1, VPS13B, VSIG10L, VSIR, VSNL1, VSTM4, VWA1, VWA5A, WARS1, WASHC4, WDFY1, WDFY3, WFDC1, WFDC3, WHR1, WNK4, WNT7B, WTIP, WWC1, XAF1, XBP1, XPNPEP2, YBX1, YPEL4, ZAP70, ZBED1, ZBP1, ZBTB42, ZBTB7A, ZC3H12C, ZC3HAV1, ZDHHC15, ZFP82, ZGLP1, ZIC1, ZIC2, ZMIZ1, ZMYND15, ZNF133, ZNF32, ZNF324, ZNF324B, ZNF350, ZNF365, ZNF385A, ZNF428, ZNF488, ZNF530, ZNF536, ZNF580, ZNF618, ZNF761, ZNF783, ZNF814, ZNF836, ZNF880, ZNF90, ZNFX1, ZP1
